Paper: PMC12063101
Source: Rummagene, which extracts columns of genes from supplementary tables. Genes are given as human symbols even where the study used another organism, and not in the table's order.

Column: bnaf002.nxml-Table_2-Implicated_genes_variant
Genes (8): COX10, COXFA4, ECHS1, IARS2, LRPPRC, MTFMT, MTRFR, SURF1

Column: bnaf002.nxml-Table_3-Implicated_genes
Genes (10): CYP11A1, GFER, HSD3B2, IARS2, MRPS7, NDUFAF5, NNT, QRSL1, STAR, TXNRD2

Column: bnaf002.nxml-Table_4-Implicated_genes
Genes (23): AARS2, ACAD9, CLPB, CLPP, COX10, CYP11A1, ERAL1, HARS2, HAX1, HSD3B2, LARS2, LRPPRC, MRPL50, MRPS22, MRPS7, MTRFR, POLG, PRORP, RMND1, STAR, TFAM, TWNK, TYMP
